Paper: PMC4995519
Source: Rummagene, which extracts columns of genes from supplementary tables. Genes are given as human symbols even where the study used another organism, and not in the table's order.

Column: srep31602-s2.xls-shPBRM1_HEK293_cDNA_from_200_ce-Description_number_of_ONT_MinION_or_PacBio_RS_II_reads_per_gene_isoform_for_the_shPBRM1_HEK-293_cDNA_from_200_cells
Caption: Supplementary Table 1
Genes (1636): AASDHPPT, ABHD10, ABRACL, ABT1, ACBD6, ACLY, ACOT13, ACOT7, ACOT9, ACP1, ACTB, ACTG1, ACTR10, ACTR2, ADI1, ADK, ADNP, ADPRM, ADSL, ADSS2, AEN, AFDN, AGBL5, AHSA1, AIMP2, AK3, AKR1A1, AKR1B1, ALAD, ALDOA, ALG13, ALG14, ALG8, ANAPC11, ANAPC16, ANK2, ANKRD40, ANKRD6, ANO4, ANP32E, ANXA1, ANXA2, ANXA5, AP1AR, AP1S2, AP2B1, AP3M1, AP3M2, AP3S1, AP5S1, APEX1, APOO, APRT, ARB2A, ARF1, ARHGAP11A, ARHGAP17, ARHGAP22, ARID2, ARID4B, ARIH2, ARL16, ARL17A, ARL6IP1, ARL6IP5, ARLN, ARMC1, ARMCX6, ARNT, ARPC1A, ARPC4, ARPP19, ASAH1, ASMTL, ASNS, ASPM, ATAD2, ATAT1, ATF4, ATIC, ATOX1, ATP11B, ATP2B1, ATP5F1A, ATP5F1B, ATP5F1C, ATP5F1E, ATP5IF1, ATP5MC1, ATP5MC2, ATP5MC3, ATP5ME, ATP5MG, ATP5MJ, ATP5MK, ATP5PB, ATP5PD, ATP5PF, ATP5PO, ATP6AP2, ATP6V0E1, ATP6V1B2, ATP6V1E1, ATP6V1F, ATP6V1G1, ATP6V1H, ATRAID, ATRN, ATRX, ATXN7L3B, AURKAIP1, AVPI1, B2M, B4GALT6, BABAM2, BAD, BAHD1, BANF1, BCAP29, BCAP31, BCCIP, BCDIN3D, BET1, BEX3, BIRC5, BLOC1S2, BLOC1S6, BLVRA, BNIP3L, BOD1L1, BOLA2B, BOLA3, BRCC3, BRD3, BRK1, BRPF3, BTBD6, BTF3, BTF3L4, BUB3, BZW1, C11orf58, C12orf75, C12orf76, C14orf119, C19orf53, C1QBP, C1orf122, C1orf198, C1orf56, C5orf15, C5orf24, C6orf47, C6orf62, C8orf33, C8orf76, CA2, CACYBP, CADM1, CALM1, CALM2, CALM3, CALR, CALU, CAMK2D, CAMLG, CAMSAP1, CAND1, CANX, CAPZA1, CASP3, CAST, CAV2, CBR4, CBX1, CCDC14, CCDC174, CCDC28A, CCDC93, CCN2, CCNB1, CCNB1IP1, CCNB2, CCND2, CCNE2, CCNY, CCT2, CCT5, CCT6A, CCT7, CD164, CD276, CD59, CD63, CDC123, CDC14B, CDC26, CDC42, CDC42SE1, CDCA5, CDK1, CDK4, CDK7, CDKN2C, CEBPA, CELF1, CELF2, CENPK, CENPP, CENPS-CORT, CENPV, CENPW, CEP20, CEPT1, CERS2, CFAP97, CFL1, CGGBP1, CHCHD1, CHCHD2, CHD1L, CHEK2, CHIC2, CHMP1B, CHMP2A, CHMP4A, CHMP5, CHPT1, CHTOP, CIAO2A, CIAPIN1, CIB1, CISD1, CISD2, CKAP2, CKAP4, CKB, CKS1B, CKS2, CLDND1, CLEC2D, CLNS1A, CLPB, CMAS, CMBL, CMSS1, CMTM6, CNBP, CNIH1, CNIH4, CNN3, CNOT11, CNOT7, CNP, CNPY2, CNPY3, COA1, COA3, COA6, COMMD6, COMMD9, COPB2, COPS6, COPS9, COPZ1, COQ10B, COQ3, COQ7, COTL1, COX14, COX16, COX17, COX4I1, COX5A, COX5B, COX6A1, COX6B1, COX6C, COX7A2, COX7A2L, COX7B, COX7C, COX8A, COXFA4, CPE, CPSF4, CRBN, CREBZF, CRIP3, CRYZ, CS, CSNK1A1, CSNK2B, CSRP2, CSTB, CSTF3, CTBP1, CTDSPL, CTNNA1, CTNNAL1, CTSA, CTTN, CUL5, CUTA, CWC22, CWF19L2, CXCR4, CXorf58, CYB5A, CYB5D2, CYCS, CYP51A1, CYRIB, DAD1, DAPK3, DAXX, DAZAP2, DBI, DCBLD2, DCK, DDB1, DDB2, DDIAS, DDRGK1, DDT, DDX17, DDX18, DDX27, DDX41, DDX46, DDX47, DDX56, DECR1, DEGS1, DEK, DENND11, DENR, DERL2, DFFA, DGUOK, DHRS12, DHRSX, DHX15, DHX9, DIAPH1, DIS3, DKC1, DLG1, DLX2, DNAAF5, DNAJA1, DNAJA2, DNAJB6, DNAJC19, DNAJC25-GNG10, DNAJC5, DNAJC7, DNAJC8, DNMT1, DPH3, DPH5, DPM1, DPM2, DPY19L1, DPY30, DR1, DRAM2, DRG1, DSE, DSTN, DTD1, DTX4, DUS1L, DUT, DYNC2H1, DYNLL1, DYNLRB1, DYNLT1, EBF3, EBP, ECHDC1, ECHS1, ECI2, EDEM1, EDF1, EEF1A1, EEF1B2, EEF1D, EEF1G, EEF2K, EGR1, EI24, EID1, EID2B, EIF1, EIF1AX, EIF1B, EIF2B3, EIF2D, EIF2S2, EIF2S3, EIF3B, EIF3C, EIF3D, EIF3E, EIF3G, EIF3H, EIF3I, EIF3K, EIF3M, EIF4A2, EIF4B, EIF4E3, EIF4EBP1, EIF4ENIF1, EIF5, EIF5B, EIF6, ELK4, ELOA, ELOB, ELOF1, ELOVL4, ELP2, ELP5, EMC1, EMC4, EMC6, EMD, EMILIN2, EML4, EMP2, EN2, ENAH, ENDOD1, ENO1, ENOSF1, ENY2, EPM2AIP1, ERBIN, ERGIC2, ERGIC3, ERH, ERLIN2, ERMARD, ESD, ESYT1, ETFA, EXOC2, EXOC3, EXOSC7, EXOSC8, EZR, F11R, FAAP20, FABP5, FAF1, FAIM, FAM133B, FAM168B, FAM169A, FAM199X, FAM216A, FAM217B, FAM222B, FAM76A, FAM91A1, FANCI, FANCL, FARSB, FASTKD2, FAU, FBL, FBXO22, FBXO7, FDFT1, FDPS, FDX1, FEN1, FHL1, FIS1, FKBP1A, FKBP4, FOXO1, FREM2, FRMD8, FSAF1, FTH1, FTL, FUNDC1, FXYD6, FYN, GABARAP, GABARAPL2, GALK1, GALNT11, GAPDH, GAPVD1, GART, GAS7, GATAD1, GDI1, GDI2, GFPT1, GFPT2, GGCT, GHITM, GIGYF2, GINS2, GINS4, GLE1, GLI3, GLO1, GLRX3, GLUL, GMNN, GMPPA, GNAS, GNAZ, GNG10, GNG12, GNG5, GNL3, GNL3L, GOLPH3L, GOT2, GPN3, GPR107, GPR180, GPX1, GSDME, GSPT1, GSTM3, GSTO1, GSTP1, GTF2A2, GTF2E2, GTF2F2, GTF2H2, GTF2H5, GTF3C5, GTF3C6, GTPBP8, H2AZ1, H3-3A, H3-3B, H4C3, HACD3, HAUS2, HAUS3, HAX1, HBS1L, HCCS, HDDC2, HDLBP, HEATR1, HELLS, HEMK1, HEXIM1, HIGD2A, HINT1, HLTF, HMBS, HMGA2, HMGB1, HMGB2, HMGCS1, HMGN1, HMGN2, HMGN3, HNRNPA0, HNRNPA1, HNRNPA2B1, HNRNPC, HNRNPD, HNRNPDL, HNRNPF, HNRNPH1, HNRNPK, HNRNPL, HNRNPM, HNRNPU, HNRNPUL1, HNRNPUL2, HPS5, HSBP1, HSD17B10, HSD17B7, HSDL2, HSF2, HSP90AA1, HSP90AB1, HSP90B1, HSPA8, HSPA9, HSPBP1, HSPD1, HSPE1, HSPE1-MOB4, HYCC1, IARS2, ID1, ID2, IDH3A, IER3IP1, IFITM1, IFITM2, IFITM3, IFNAR1, IFNGR2, IFT46, IGF2BP2, ILF2, IMMP1L, IMMT, IMP3, INPP1, INSR, INTS14, IP6K2, IQGAP1, IRF2BP2, ITGAE, ITM2B, ITPA, ITPRIPL2, JADE3, JAKMIP1, JAM3, JPT1, KANK2, KARS1, KAT2A, KATNAL1, KBTBD8, KHSRP, KIDINS220, KIF1B, KIF2C, KIF5B, KLHDC10, KLHL42, KPNA1, KPNA2, KPNA4, KPNA6, KPNB1, KRAS, KRT18, KRT8, KRTCAP2, KTN1, LAMTOR2, LAMTOR4, LAMTOR5, LAPTM4B, LARS1, LCLAT1, LCMT2, LDHA, LDHB, LDLR, LDOC1, LEPROT, LGALS1, LINS1, LMAN1, LMAN2, LRIG1, LRP6, LRRC1, LRRC42, LRRC9, LSM1, LSM12, LSM14A, LSM2, LSM3, LSM5, LSM7, LSS, LTA4H, LTAP1, LTV1, LUC7L, LUC7L2, LYAR, LYRM1, LYRM9, LYSET, LZTR1, M6PR, MAD2L1, MAD2L1BP, MAD2L2, MAGOHB, MAGT1, MAN1B1, MAP2K4, MAP3K13, MAP4, MAP7, MAP9, MARCKS, MAT2B, MATR3, MCAT, MCM4, MCMBP, MCTS1, MCUR1, MDH1, MDH2, MDM4, MEA1, MEAF6, MED20, MED21, MED28, MED30, MED31, MED7, MED8, MESD, METTL25, MGST1, MGST3, MICOS10, MIDEAS, MIEN1, MIF, MISO1, MITD1, MLLT10, MLLT11, MMADHC, MMS22L, MOB4, MOCS2, MON2, MORF4L1, MORF4L2, MPC1, MPC2, MPDZ, MPHOSPH6, MPZL1, MRFAP1, MRM2, MRM3, MRPL13, MRPL14, MRPL15, MRPL20, MRPL22, MRPL28, MRPL3, MRPL32, MRPL33, MRPL36, MRPL39, MRPL40, MRPL42, MRPL43, MRPL47, MRPL48, MRPL50, MRPL51, MRPL53, MRPL55, MRPL57, MRPL9, MRPS12, MRPS14, MRPS16, MRPS18A, MRPS21, MRPS22, MRPS23, MRPS24, MRPS31, MRPS33, MRPS7, MRRF, MSI1, MSN, MSRB1, MT1X, MT2A, MTCH2, MTCL2, MTDH, MTF2, MTFP1, MTPAP, MTPN, MXI1, MYDGF, MYL12A, MYL12B, MYL6, MYSM1, MZT1, NAA10, NAA15, NAA20, NAA38, NAA50, NACA, NAE1, NANS, NAP1L1, NARS1, NASP, NAT10, NAV2, NAXE, NCBP2, NCBP3, NDC1, NDFIP2, NDUFA1, NDUFA10, NDUFA11, NDUFA13, NDUFA2, NDUFA3, NDUFA5, NDUFA6, NDUFA7, NDUFA8, NDUFA9, NDUFAB1, NDUFAF5, NDUFB10, NDUFB11, NDUFB2, NDUFB3, NDUFB4, NDUFB6, NDUFB7, NDUFB8, NDUFB9, NDUFC1, NDUFC2, NDUFS4, NDUFS5, NDUFS6, NDUFV2, NECAB1, NECAP2, NEDD8, NEIL3, NEO1, NET1, NFRKB, NFU1, NFYC, NGLY1, NGRN, NHP2, NID1, NIPSNAP3A, NIT2, NKIRAS2, NME1, NME1-NME2, NME2, NME4, NMU, NOAZFP, NOL11, NOLC1, NOMO2, NONO, NOP10, NOP56, NOP58, NPM1, NPRL2, NR2F2, NR3C1, NSD3, NUCKS1, NUCLEOLIN, NUDCD1, NUDCD2, NUDT1, NUDT5, NUFIP1, NUP133, NUP155, NUP50, NUP62CL, NUTF2, OAT, OAZ1, OCIAD2, ODC1, ORC4, OSBPL6, OST4, OSTC, OTUB1, OXCT1, P4HB, P4HTM, PA2G4, PAF1, PAFAH1B2, PAICS, PAPSS1, PARK7, PARP1, PAXBP1, PCBD1, PCBP1, PCBP2, PCCB, PCDH10, PCLAF, PCNA, PCNP, PCYOX1, PDCD5, PDCD6, PDCD7, PDCL, PDCL3, PDE3B, PDHA1, PDIA6, PDK3, PDLIM1, PDRG1, PDXDC1, PDXK, PDZD11, PEBP1, PEDS1-UBE2V1, PELI2, PET100, PEX14, PEX2, PEX6, PFDN2, PFDN5, PFN1, PGAM1, PGAP4, PGK1, PGRMC2, PHB1, PHC2, PHF23, PHPT1, PICALM, PIGP, PIGX, PIH1D1, PIKFYVE, PIMREG, PIN4, PINK1, PIP4K2C, PITPNB, PKIG, PLCXD1, PLEC, PLEKHA1, PLGRKT, PLPBP, PLS3, PLSCR1, PLXNA3, PMAIP1, PMPCB, PNO1, PNPO, POFUT1, POLA2, POLD2, POLE3, POLE4, POLR1D, POLR1H, POLR2B, POLR2D, POLR2F, POLR2G, POLR2H, POLR2I, POLR2J, POLR2L, POLR3E, POLR3K, POMP, POP5, PPA1, PPHLN1, PPIA, PPIE, PPP1CA, PPP1CB, PPP1R1C, PPP1R2, PPP2CA, PPP2R5D, PPP3CA, PRDM10, PRDX1, PRDX2, PRDX3, PRDX4, PRDX5, PRDX6, PREB, PRELID3B, PREP, PRKDC, PRMT5, PRPF3, PRPF38A, PRPS1, PRPS2, PRR11, PRR13, PRRC2B, PRXL2A, PSAT1, PSMA1, PSMA2, PSMA3, PSMA4, PSMA5, PSMA6, PSMA7, PSMB1, PSMB2, PSMB3, PSMB5, PSMB6, PSMB7, PSMC2, PSMC5, PSMD1, PSMD12, PSMD14, PSMD8, PSMD9, PSME1, PSME2, PSMG2, PSMG3, PSMG4, PTBP2, PTGES3, PTGFRN, PTMA, PTP4A2, PTPN11, PTPN21, PTPRS, PTRH2, PTRHD1, PTS, PTTG1, PUM2, PUS7, PWP2, RAB10, RAB11A, RAB1B, RAB21, RAB33B, RAB34, RAB5B, RAB6A, RAB7A, RAB9A, RABIF, RAC1, RACGAP1, RACK1, RAD23B, RAD51AP1, RAD51C, RAD54B, RAD9A, RALGAPA1, RALGAPB, RAN, RANBP1, RANBP2, RAP2B, RBBP4, RBBP7, RBIS, RBM12, RBM18, RBM20, RBM3, RBM38, RBM39, RBM8A, RBMX, RBMX2, RBMXL1, RBX1, RCC2, RCHY1, RDH10, RDM1, RELL1, RFC4, RFK, RGPD5, RGPD8, RGS10, RHEB, RHNO1, RHOA, RHOG, RIDA, RIOK1, RIOK2, RLIG1, RMDN1, RNASEH2C, RNASEK, RND3, RNF13, RNF181, RNF187, RNF4, RNPC3, RO60, ROMO1, RPA2, RPA3, RPAIN, RPL10, RPL10A, RPL11, RPL12, RPL13, RPL13A, RPL14, RPL15, RPL17, RPL18, RPL18A, RPL19, RPL21, RPL22, RPL23, RPL23A, RPL24, RPL27, RPL27A, RPL29, RPL3, RPL30, RPL31, RPL32, RPL34, RPL35, RPL35A, RPL36, RPL36A, RPL36AL, RPL37, RPL37A, RPL38, RPL39, RPL4, RPL41, RPL5, RPL6, RPL7, RPL7A, RPL8, RPL9, RPLP0, RPLP1, RPLP2, RPN2, RPP30, RPS10, RPS11, RPS12, RPS13, RPS14, RPS15, RPS15A, RPS16, RPS17, RPS18, RPS19, RPS2, RPS20, RPS21, RPS23, RPS25, RPS26, RPS27, RPS27A, RPS27L, RPS28, RPS29, RPS3, RPS3A, RPS4X, RPS5, RPS6, RPS7, RPS8, RPS9, RPSA, RPSA2, RRM1, RRM2, RRP1B, RSU1, RTF1, RTF2, RTKN2, RTL9, RTN3, RTN4, RTRAF, RUVBL1, RWDD2A, S100A10, S100A13, S100PBP, SAAL1, SACK1D, SACS, SAR1A, SAR1B, SARNP, SAT1, SC5D, SCAMP3, SCD, SCML2, SCO1, SCOC, SCP2, SDCCAG8, SDHAF3, SDHB, SDHD, SDR39U1, SEC13, SEC61B, SEC61G, SEH1L, SELENOK, SELENOM, SELENOP, SELENOS, SEPHS1, SEPTIN7, SERBP1, SERF2, SERPINB1, SET, SETD5, SF3A3, SF3B5, SF3B6, SFPQ, SFXN1, SH3BGRL, SH3GLB1, SH3KBP1, SH3RF1, SHMT2, SIKE1, SIMC1, SINHCAF, SKA1, SKA2, SKAP2, SKIC8, SKP1, SKP2, SLC16A10, SLC1A3, SLC20A1, SLC25A17, SLC25A3, SLC25A33, SLC25A5, SLC35B1, SLC36A1, SLC39A6, SLC49A4, SLC50A1, SLC66A3, SLC71A2, SLIRP, SLTM, SMAD5, SMARCC2, SMARCE1, SMC2, SMIM10, SMIM20, SMIM7, SMS, SMU1, SMURF2, SNRPA1, SNRPB, SNRPB2, SNRPC, SNRPD1, SNRPD2, SNRPD3, SNRPE, SNRPF, SNRPG, SNTB2, SNU13, SNX3, SNX5, SNX6, SOD1, SORT1, SOX11, SOX4, SP100, SPART, SPATS2, SPCS3, SPPL3, SPR, SPTBN5, SQSTM1, SRCAP, SRD5A3, SREK1, SRI, SRM, SRP14, SRP9, SRPK2, SRPRB, SRRM1, SRSF11, SRSF2, SRSF3, SRSF6, SS18L2, SSB, SSBP1, SSBP2, SSR1, SSR2, SSR3, SSR4, SSRP1, SSU72, ST6GALNAC4, STAG2, STARD7, STARD8, STEAP1B, STIP1, STK38L, STMN1, STMP1, STOML2, STRAP, STT3A, STX8, SUB1, SUCLG1, SUMO1, SUMO2, SUN1, SUPT6H, SURF4, SUSD6, SYF2, SZRD1, TADA1, TAF9, TAGLN2, TALDO1, TAOK1, TARBP2, TARS1, TASP1, TATDN1, TBCA, TBCB, TBCC, TCEAL9, TCF19, TCOF1, TCP1, TDG, TECR, TEX30, TFCP2, TFDP1, TGFBR1, THADA, THAP12, THAP2, THAP3, THNSL1, THOC2, THOC7, THRAP3, THUMPD3, TIA1, TIAL1, TIMCC, TIMM10, TIMM13, TIMM17A, TIMM23, TIMM8B, TIMP1, TJP1, TLK1, TM2D1, TM2D3, TMA16, TMA7, TMBIM4, TMBIM6, TMCO1, TMED4, TMEM106C, TMEM11, TMEM138, TMEM141, TMEM144, TMEM147, TMEM14A, TMEM14B, TMEM14C, TMEM163, TMEM167A, TMEM167B, TMEM179B, TMEM18, TMEM183A, TMEM208, TMEM214, TMEM230, TMEM256, TMEM258, TMEM50A, TMEM50B, TMEM60, TMEM98, TMOD3, TMPO, TMSB10, TMSB15A, TMSB15B, TMSB4X, TMX1, TNFRSF10B, TNPO1, TOM1L1, TOMM20, TOMM22, TOMM5, TOMM6, TOMM7, TOP2A, TP53, TPI1, TPM1, TPM4, TPRKB, TPST2, TPT1, TPX2, TRA2A, TRA2B, TRAPPC1, TRAPPC2, TRAPPC2L, TRAPPC4, TRIAP1, TRIM33, TRIR, TRMT10C, TRMT112, TRMT5, TROAP, TSG101, TSLIG1, TSN, TSPYL1, TTC1, TTC33, TUBA1B, TUBA1C, TUBB, TUBB2B, TUFM, TXN, TXN2, TXNDC17, TXNDC9, TXNL4A, TXNRD1, UBA1, UBA3, UBA52, UBA6, UBB, UBC, UBE2B, UBE2E3, UBE2G1, UBE2I, UBE2N, UBE2T, UBE2V2, UBL7, UBP1, UCHL5, UFC1, UFM1, UFSP2, UHRF1, UHRF2, UMPS, UNC50, UNG, UNK, UQCC2, UQCC5, UQCR10, UQCR11, UQCRB, UQCRFS1, UQCRH, UQCRHL, UQCRQ, URGCP-MRPS24, URI1, UROD, USO1, USP14, USP8, USP9X, USP9Y, UTP11, UTP23, UTP4, UXT, VAPA, VAPB, VCAN, VCF2, VCP, VDAC1, VDAC2, VDAC3, VIM, VMA21, VPS25, VPS29, VPS35, VPS35L, VPS41, VRK1, WDFY1, WDR1, WDR33, WDR75, WDR83OS, WEE1, WFS1, WNK1, WTAP, XBP1, XPO1, XRCC5, XRCC6, XRN2, XTBD1, YARS1, YBX1, YIPF1, YTHDC1, YWHAB, YWHAE, YWHAQ, YWHAZ, ZBTB44, ZC3H4, ZC3HAV1, ZCCHC10, ZDHHC12, ZDHHC6, ZFAND6, ZFP62, ZFP91, ZFR, ZFYVE28, ZGRF1, ZIC5, ZNF106, ZNF136, ZNF16, ZNF184, ZNF207, ZNF322, ZNF33A, ZNF410, ZNF501, ZNF532, ZNF593, ZNF621, ZNF667, ZNF670, ZNF706, ZNF75D, ZNF844, ZNG1B, ZNHIT3, ZWILCH, ZWINT
